Paper: PMC11908013
Gene lists read by software from the paper's tables and supplementary files (Rummagene). Names were converted to human gene symbols, whatever the organism studied; row order is not kept.

Column: 12967_2025_6301_MOESM1_ESM.xlsx-Table2-DEGs_MR_Analysis_Results
Genes (41): ADAM28 AQP9 CCNL1 CDKAL1 CLDN10 CTSC CYP1B1 ENY2 FDX1 FN3K HLA-DRA HMGN1 HNRNPF HS3ST1 IDO1 IFNGR1 IGFBP3 M6PR MAP2K1 MAPRE3 OXA1L PDCD6 PILRA PRDX3 PRMT7 PTGFR PTPN22 RFX7 RNF130 SAC3D1 SLC24A1 SLC7A11 SPATA1 TAF1A TIMM22 TVP23B USO1 USP10 VNN1 WNT5B ZNF609

Column: 12967_2025_6301_MOESM1_ESM.xlsx-Table_7-Protein-Protein_Interaction_Network
Genes (8): EIF2S1 FBL H4C6 PRMT5 PRMT7 PRMT8 SNRPD3 WDR77

Column: 12967_2025_6301_MOESM1_ESM.xlsx-Table_7-Unnamed_1
Genes (10): CTCFL EIF2S1 EIF2S2 FBL H4C6 H4C7 PRMT5 PRMT7 PRMT8 WDR77
